Paper: PMC13675360
Source: Rummagene, which extracts columns of genes from supplementary tables. Genes are given as human symbols even where the study used another organism, and not in the table's order.

Column: v1.xml-Table_7-Associated_genes
Genes (18): APC, BAP1, CDC73, CDKN1B, EGFR, FH, FLCN, MEN1, MET, MUTYH, PRSS1, PTEN, RET, RNF43, RPS20, STK11, TP53, VHL
